Paper: PMC10582044
Gene lists read by software from the paper's tables and supplementary files (Rummagene). Names were converted to human gene symbols, whatever the organism studied; row order is not kept.

Column: 41598_2023_Article_44378.nxml--Gene
Caption: We identified **1**  Annotated statistically significant independent SNPs identified using VariantSpark and the UKBB cohort. Replication status to ADNI validation cohort and GWAS Catalog includedRABGAP1L-DTCDC73AKT3ATL2PARD3BBARD1SH3BP4ROBO2MMENDST4NEIL3SLC1A3KIAA0825GALNT10SLIT3RCAN2BCKDHBSASH1PCMT1SH2B2PXDNLLINC01414TUSC1TMEM38BABOANXA2P3TET1PLPP4PARVATSPAN18DDX6RASSF3CRY1MICU2MIR1297KCNH5C14orf177LOC643802RAP1GAP2ANKFN1LINC01894SLC66A2MYO9BAPOENLRP2LOC100506403
Genes (38): TET1, TUSC1, ATL2, NDST4, RAP1GAP2, CDC73, PXDNL, ABO, SLC66A2, ROBO2, NLRP2, KCNH5, AKT3, CRY1, MICU2, SH2B2, DDX6, PARD3B, TSPAN18, PLPP4, NEIL3, RCAN2, PCMT1, TMEM38B, SASH1, BARD1, SLC1A3, MYO9B, RASSF3, PARVA, KIAA0825, GALNT10, SLIT3, ANKFN1, APOE, BCKDHB, MME, SH3BP4

Column: 41598_2023_44378_MOESM2_ESM.xlsx-S1-Unnamed_13
Caption: significantly associated with AD in the UKBB cohort (Table 1, Fig. 1, Supplementary Table **S1**)  Supplementary Information 2
Genes (29): ABO, KIAA0825, TET1, BCKDHB, MME, SLC66A2, ANKFN1, NECTIN2, PARD3B, PXDNL, APOE, MYO9B, RABGAP1L, PCMT1, MICU2, NLRP2, RAP1GAP2, TOMM40, APOC1, RCAN2, PLPP4, CDC73, BARD1, AKT3, SLC1A3, RASSF3, SH2B2, TSPAN18, ATL2

Column: 41598_2023_44378_MOESM2_ESM.xlsx-S1-Unnamed_15
Caption: significantly associated with AD in the UKBB cohort (Table 1, Fig. 1, Supplementary Table **S1**)  Supplementary Information 2
Genes (45): SLC1A3, SH2B2, ATL2, PCMT1, BARD1, PARD3B, PXDNL, SLC66A2, SASH1, TET1, KCNH5, AKT3, PLPP4, GALNT10, MICU2, RAP1GAP2, CRY1, CDC73, TOMM40, MYO9B, SLIT3, NDST4, SH3BP4, ANKFN1, RABGAP1L, RC3H1, TANK, BCKDHB, APOE, NECTIN2, NLRP2, DDX6, NEIL3, TSPAN18, MME, APOC1, RASSF3, TMEM38B, ABO, KIAA0825, TUSC1, PARVA, CHD9, ROBO2, RCAN2

Column: 41598_2023_44378_MOESM2_ESM.xlsx-S1-Unnamed_28
Caption: significantly associated with AD in the UKBB cohort (Table 1, Fig. 1, Supplementary Table **S1**)  Supplementary Information 2
Genes (26): HAND1, SELP, SERPINE1, TENT5A, PCNX1, TXN, TUSC1, TLN2, HMGA2, CHRNE, ELL, C8orf44-SGK3, MICAL2, WDR70, UGT1A8, NKAIN3, CSTF1, DAPL1, EYA4, MTHFD1L, SYNJ1, KIR3DL2, PRKD3, ERBB4, MED12L, PNPLA7

Column: 41598_2023_44378_MOESM2_ESM.xlsx-S2-Unnamed_15
Caption: significantly associated with AD in the UKBB cohort (Table 1, Fig. 1, Supplementary Table **S1**)  Supplementary Information 2
Genes (99): NCAM2, FOXP2, PAX5, TNIP2, JKAMP, FOXL2NB, MMP16, MICAL1, STAT5B, CCDC175, MARCHF3, NAV3, DOCK1, SLC35F3, GABRB1, ZNF423, RGS11, SLC23A2, SETD3, ANO1, LSM14A, GPR135, APOE, SCARB1, MTR, ATP6V0A4, MTPN, SH3BP4, CTBP2, VIPR2, SLC9A8, DLC1, NTN1, OTOL1, CTNNA3, CPXM2, TMEM178B, SASH1, CWF19L2, TMCC3, STK31, STAC, PLXNA2, CAVIN1, MPHOSPH6, IBSP, KLHL1, KRT71, PTPRD, NRN1, EYA2, ACP3, SCFD2, HBB, PDGFRB, SLC8A1, LMNTD1, CLASRP, LCE5A, ACOT11, CPA6, CORO2B, FMNL2, TIAM2, APOC1, RBL2, SLC38A4, CRADD, PRR23B, KIAA1755, MC2R, KIF16B, DDX60, SYT9, GABRB3, TYRP1, TACC2, CBFA2T2, TYW1, GCFC2, TEKT1, EIF2AK1, ETS1, RYR2, IQUB, TTC28, SIPA1L3, BEST3, RGMA, GRAMD2B, CNTNAP5, AMMECR1L, TLK1, ZNF516, ZNF678, TMEM192, SH3GL3, CNTNAP4, CKAP2L

Column: 41598_2023_44378_MOESM2_ESM.xlsx-S2-Unnamed_28
Caption: significantly associated with AD in the UKBB cohort (Table 1, Fig. 1, Supplementary Table **S1**)  Supplementary Information 2
Genes (51): IQUB, PLCG2, ANXA10, EN2, LAMP1, FANCD2OS, TBXAS1, PA2G4, RHBDF1, LAMA1, EFL1, SHANK2, F13A1, HERC2, CNN2, CCDC66, GMNC, CD33, CASS4, ATM, SOBP, HYI, FERMT2, MAP2K5, POLN, TAS2R5, BIN1, DDX18, DVL2, CR1L, NDUFA12, IL6R, PCED1B, EPOP, NDUFAF6, PAX5, MEIOSIN, STK31, DOCK4, UGT1A8, SCARB1, DLC1, PPP1R42, TSPAN14, AGBL1, TNIP1, AP2A2, SH3RF1, UBE2L3, RASSF8, OR2B2

Column: 41598_2023_44378_MOESM2_ESM.xlsx-S5-Supplementary_Table_S5_MAGMA_Gene_annotation_of_independent_SNPs_of_different_cohorts
Caption: significantly associated with AD in the UKBB cohort (Table 1, Fig. 1, Supplementary Table **S1**)  Supplementary Information 2
Genes (108): JKAMP, SLC66A2, RYR2, GPR160, STON1-GTF2A1L, RUNX1, NECTIN2, CCDC175, ACP3, ARHGDIG, TLK1, MRPS22, TOMM40, ZNF423, LCE5A, MYO9B, BAZ2B, DOCK2, RBL2, CBFA2T2, BCKDHB, MED16, ROBO2, SCARB1, CDC73, MFAP3, CALM3, SH2B2, CPXM2, ATL2, NLRP2, RECQL, PAX5, SVOPL, SIPA1L3, SCGB2B2, EYA2, CTNNA3, TYW1, PLXNA2, FMNL2, R3HDM4, SLC23A2, SLC1A3, MME, SLC9A8, KIAA0825, CKAP2L, CAVIN1, RAP1GAP2, KLHL1, DDX60, RC3H1, CLASRP, ZNF516, GRAMD2B, BARD1, MARCHF3, GTPBP8, ANO1, SCFD2, GABRB1, PDGFRB, RABGAP1L, PXDNL, PCMT1, APOE, TSPAN18, MAP6, GPR135, PPARA, OCA2, TTC28, STAT5B, TACC2, FOXL2NB, AKT3, RGS11, STK31, DOCK1, TET1, PTPRD, SMPD2, SHANK2, MICU2, ANKFN1, RASSF3, TMEM178B, KIAA1755, LAMA2, RCAN2, TP53I11, APOC1, RBBP8, PLPP4, VIPR2, RNGTT, LHCGR, EIF2AK1, GTF2A1L, TIAM2, MTR, DLC1, MICAL1, GABRB3, PARD3B, NTN1, CPA6

Column: 41598_2023_44378_MOESM2_ESM.xlsx-S5-Unnamed_9
Caption: significantly associated with AD in the UKBB cohort (Table 1, Fig. 1, Supplementary Table **S1**)  Supplementary Information 2
Genes (106): DOCK2, KLHL1, MYO9B, VIPR2, GRAMD2B, SLC1A3, TACC2, LCE5A, RECQL, STK31, SVOPL, CAVIN1, FOXL2NB, SH2B2, BAZ2B, CPA6, EYA2, PLXNA2, CCDC175, TET1, SMPD2, MFAP3, APOC1, BCKDHB, CALM3, SLC66A2, GTF2A1L, NTN1, GPR160, ZNF423, DLC1, TIAM2, APOE, RUNX1, GABRB3, TOMM40, CPXM2, TTC28, LHCGR, SLC9A8, ROBO2, MRPS22, ZNF516, ATL2, MICU2, PPARA, SCARB1, PARD3B, RCAN2, CDC73, PTPRD, DDX60, JKAMP, RGS11, CTNNA3, RASSF3, PXDNL, RC3H1, NECTIN2, SIPA1L3, EIF2AK1, GABRB1, MICAL1, PDGFRB, KIAA0825, LAMA2, SCFD2, NLRP2, CBFA2T2, SCGB2B2, KIAA1755, MTR, TSPAN18, GTPBP8, RABGAP1L, TLK1, MED16, TMEM178B, BARD1, GPR135, SLC23A2, TP53I11, STON1-GTF2A1L, RAP1GAP2, STAT5B, PLPP4, PAX5, ANO1, MME, CKAP2L, ARHGDIG, RBBP8, AKT3, RNGTT, SHANK2, RYR2, DOCK1, FMNL2, CLASRP, R3HDM4, PCMT1, ACP3, TYW1, MARCHF3, ANKFN1, RBL2

Column: 41598_2023_44378_MOESM2_ESM.xlsx-S12-Unnamed_15
Caption: significantly associated with AD in the UKBB cohort (Table 1, Fig. 1, Supplementary Table **S1**)  Supplementary Information 2
Genes (14): GTPBP8, APOE, RPUSD4, APOC1, NPAP1, PPARA, RORA, KCNV1, BAZ2B, RECQL, FOXN2, TOMM40, POM121L12, NECTIN2
